Paper: PMC13644198
Source: Rummagene, which extracts columns of genes from supplementary tables. Genes are given as human symbols even where the study used another organism, and not in the table's order.

Column: v1.xml-Table_1-Case_ID
Genes (7): CCR1, CCR2, CCR3, MIER1, RUNX1, RUNX2, RUNX3

Column: 40364_2026_1010_MOESM2_ESM.xlsx-Marker_genes_of_T_cell_subsets-Unnamed_2
Genes (604): A2M, ABCB1, ABCG1, ABHD15, ABHD17A, ABI3, ACER1, ACOT9, ACP6, ACTN1, ACVR1C, ADAM12, ADAM19, ADAM23, ADAMTS2, ADAP1, ADAT1, ADGRG1, ADGRG5, ADTRP, AFF3, AGAP1, AIM2, AK5, AKR1C3, AKR1E2, ANGPTL1, ANK1, ANK3, ANKRD31, ANKRD55, ANLN, ANO9, AOAH, APBA2, APOBEC3B, APOBEC3G, APOBEC3H, APP, AQP3, ARHGEF28, ARMH1, ASCL2, ASF1B, ASPM, ASTL, ATL1, AURKB, AUTS2, AXIN2, B3GALT2, B3GAT1, BACH2, BAHCC1, BCL2, BEX3, BEX5, BFSP1, BICDL1, BIRC5, BLK, C12orf75, C1orf141, C1orf21, CA2, CA6, CACHD1, CACNA2D2, CALD1, CAMSAP2, CARMIL1, CBLB, CCDC28B, CCL20, CCL3L1, CCL4, CCL4L2, CCL5, CCNA2, CCNB2, CCR2, CCR4, CCR5, CCR6, CCR7, CD160, CD248, CD27, CD28, CD38, CD4, CD40LG, CD5, CD52, CD69, CD74, CD79A, CD81, CD82, CD84, CD8A, CD8B, CDC25A, CDC25C, CDC45, CDC6, CDCA2, CDCA3, CDCA5, CDK1, CDT1, CEACAM6, CEBPD, CEMIP2, CEP78, CERCAM, CES1, CFAP97D2, CFH, CHI3L2, CHN1, CHODL, CIMAP2, CIT, CKAP2L, CLEC11A, CLEC2B, CLIC1, CLIC3, CLIC5, CMC1, CMKLR1, CMTM8, COLQ, COTL1, CPNE2, CREM, CRIP2, CRTAM, CRYBG3, CSGALNACT1, CST7, CTLA4, CTSC, CTSH, CTSW, CX3CR1, CXCR3, CXCR4, CXCR6, CXXC5, CYBA, CYSLTR1, CYTH3, DEPDC1, DIAPH3, DLEU7, DLG2, DLGAP1, DLGAP5, DNAH6, DOCK3, DPP4, DSEL, DTHD1, DUSP16, DUSP2, DUSP4, E2F1, E2F2, E2F7, E2F8, ECRG4, EDA, EDAR, EFHD2, EFNA5, EGLN3, ELL2, ELOVL4, EML4, ENC1, EOMES, EPAS1, EPB41L4A, EPDR1, EPHA1, EPHX2, EREG, ERN1, ESCO2, ESPL1, EVA1C, EXO1, EXPH5, F5, FAAH2, FABP5, FAM111B, FAM153A, FAM177A1, FAM184A, FANK1, FBLN5, FBLN7, FBXL16, FBXL8, FBXO43, FBXO6, FCGR3A, FCRL3, FCRL6, FGFBP2, FHIT, FHL1, FLNA, FLT3, FOXP3, FRMPD3, FURIN, FUT7, FXYD1, FXYD2, FYN, GADD45G, GALM, GALNT11, GAS2L3, GBP1, GBP4, GBP5, GCNT4, GLB1L2, GLIS3, GNA15, GNLY, GOLM1, GPA33, GPR183, GRB10, GREM2, GTSE1, GZMA, GZMB, GZMH, GZMK, GZMM, H1-5, H3C2, H3C3, H3C7, H3C8, HCST, HGF, HJURP, HLA-DMA, HLA-DMB, HLA-DPA1, HLA-DPB1, HLA-DQA1, HLA-DQB1, HLA-DRA, HLA-DRB1, HLA-DRB5, HNRNPLL, HOOK1, HOPX, HPGD, ICA1, ICOS, ID3, IFI35, IFIT2, IFIT3, IFNG, IGF1R, IGLL1, IKZF2, IL12RB2, IL18RAP, IL21R, IL23A, IL23R, IL2RA, IL32, IL4I1, IL6R, IL7R, IQGAP3, ISG15, ISM1, JAML, KANK1, KCNIP4, KCNQ1, KDSR, KIAA0825, KIF11, KIF14, KIF15, KIF18B, KIF19, KIF20A, KIF23, KIF24, KIF2C, KIF4A, KIF5C, KIFC1, KIR2DL1, KIR2DL3, KIR3DL1, KIR3DL2, KLHL29, KLRB1, KLRC1, KLRC2, KLRC3, KLRC4, KLRD1, KLRF1, KLRG1, KLRK1, LAG3, LAIR2, LATS2, LDLRAD4, LDLRAP1, LEF1, LGALS1, LILRB1, LMNA, LONRF3, LRIG1, LRP6, LRRK2, LRRN3, LST1, LTB, LTK, LYAR, MAL, MAN1C1, MAP1LC3A, MAP3K8, MATK, MB21D2, MCM10, MCOLN2, ME1, MEGF6, METRNL, MGST1, MICU3, MKI67, MLC1, MMP23B, MMP28, MND1, MPO, MPZL3, MS4A3, MS4A4E, MT1E, MT1F, MT2A, MTCL3, MTSS1, MXD4, MYB, MYBL1, MYBL2, MYC, MYL6, MYO16, MYO3B, MYO6, NAALADL2, NBEA, NCAM1, NCAPG, NCR1, NCR3, NEGR1, NELL2, NEO1, NETO2, NEXMIF, NKG7, NMUR1, NOCT, NOG, NPAS2, NR1D1, NR3C2, NR4A2, NR4A3, NRCAM, NRIP1, NT5E, NTN4, OSBPL5, P2RX5, P2RY14, PACSIN1, PALLD, PARD3B, PARD6G, PARP8, PBK, PBX4, PCBP3, PCLAF, PCSK1N, PCSK5, PDCD1, PDCD4, PDE4B, PDE9A, PDGFD, PDGFRB, PFN1, PHACTR2, PI16, PIK3R1, PIMREG, PKIG, PKMYT1, PLAAT4, PLAG1, PLCB1, PLCG2, PLCL1, PLD1, PLD4, PLEK, PLEKHF1, PLK1, PLOD1, PMAIP1, POLQ, PPM1L, PPP1R16B, PRAG1, PRF1, PRKCA, PRKN, PRLR, PRSS23, PSMB10, PSMB8, PSMB9, PSME1, PSME2, PTGDS, PTK2, PTMS, PTPN13, PTPRK, PYCARD, PZP, RAB11FIP5, RAD51AP1, RALGPS2, RARG, RASGRF2, RBM11, RBMS3, RCAN3, RECQL4, REG4, RETREG1, RGS1, RGS9, RNASE2, RNASE3, RNF125, RNF175, RNF19A, ROBO1, ROR2, RORC, RRM2, RTKN2, S100B, S1PR5, SACK1D, SAMD12, SAPCD2, SCART1, SCML1, SCRN1, SDK2, SERINC5, SERPINB10, SESN3, SETBP1, SETD7, SGCD, SGMS2, SGPP2, SH2D1A, SH3BGRL3, SH3RF3, SHCBP1, SIK3, SIPA1L2, SIT1, SKA1, SKA3, SLAMF1, SLAMF7, SLC16A10, SLC1A3, SLC22A23, SLC4A10, SLCO4C1, SNED1, SNTG2, SNX9, SORCS3, SOX13, SPC24, SPC25, SPINK2, SPINT2, SPON1, SPON2, SPRY1, ST8SIA1, ST8SIA6, STMN1, SUGCT, SUSD3, SUSD4, SYNGR1, TANC2, TBC1D4, TC2N, TCEA3, TENT5C, TIAM1, TICRR, TIMP1, TK1, TLE1, TM4SF19, TMEM272, TMEM45B, TMIGD2, TNF, TNFAIP3, TNFRSF10D, TNFRSF18, TNFRSF25, TNFRSF4, TNIP3, TOX2, TPRG1, TPST2, TRABD2A, TRIQK, TSHZ2, TSPAN15, TSPAN18, TSPAN2, TSPYL2, TTC28, TTC38, TTK, TXK, TYMS, UBE2C, UBE2E2, USP36, USP44, UST, VAMP5, VCAM1, VIPR1, VIPR2, VPREB3, VSIG1, WDR86, WHRN, WNT7A, XCL1, XCL2, YBX3, ZBED3, ZBTB16, ZC2HC1A, ZC3H12B, ZC3H12D, ZEB2, ZFYVE9, ZNF208, ZNF331, ZNF563, ZNF683, ZNF69, ZNF844, ZSCAN18, ZWINT
